Gene lists read by software from the paper's tables and supplementary files (Rummagene). Names were converted to human gene symbols, whatever the organism studied; row order is not kept.

Genes (10): BAG6 C2 C3 C4A C5 C6 C6orf47 CLIC1 GPANK1 PRB3
Column: pone.0217011.s003.docx-0-Unnamed_0
Caption: the same operator (N.M.) (Fig 1). Additional fiber cleaning details are provided in Supplementary **S1 Table**  Optic nerve fiber cleaning details for glaucoma patients and control subjects.Detailed description of the specific fiber cleaning results for six glaucoma patients (denoted G1-G6) and six control subjects (denoted C1-C6). The total number of fibers removed, percentage of fibers retained, and the normalized pathway volumes of the left and right optic nerves of all glaucoma patients and control subjects are provided. Values corresponding to the “advanced” glaucomatous eyes are marked in bold. Pathway volume estimates were generated using AFQ and are based on the number of unique fiber coordinates at each sample point. The number of fibers removed, percentage retained, and the normalized pathway volumes varied between subjects based on the number of initial fiber streams isolated. There was not a significant difference between average normalized volumes of glaucomatous and healthy control optic nerves (t(1,22) = -0.4185, p = 0.68). Optic nerve volumes across all subjects were found to be normally distributed in the Shapiro-Wilk test (p > 0.05) [42] and no significant outlier volumes were found with Iglewicz and Hoaglin’s outlier test (all modified Z scores < 3.5) [43].(DOCX)  Click here for additional data file

Paper: PMC6544345
